Paper: PMC12003500
Source: Rummagene, which extracts columns of genes from supplementary tables. Genes are given as human symbols even where the study used another organism, and not in the table's order.

Column: 439_2024_2723_MOESM1_ESM.docx-1-Gene
Genes (5): GREB1L, FGF3, PLA2G4F, DISP3, PBXIP1
